Paper: PMC8086576
Source: Rummagene, which extracts columns of genes from supplementary tables. Genes are given as human symbols even where the study used another organism, and not in the table's order.

Column: peerj-09-11122-s007.docx-0-Gene_name
Caption: in the most significant GO terms and critical signal pathways associated with melanin pigmentation (**Table S7**)  Candidate genes screened from the critical signal pathways and GO terms  Click here for additional data file
Genes (16): DCT, DDC, FZD2, GPR143, GPX1, LAMA1, MC1R, MLANA, OCA2, PAX3, PMEL, SLC45A2, TMEM231, TYR, TYRP1, UPK1B

Column: peerj-09-11122-s004.docx-0-gene_name
Caption: sheep breeds (Fig. 5D). Additional details of the differentially expressed genes are presented in **Table S4**  Differentially expressed genes identified in Minxian Black Fur sheep and Small-Tail Han sheep by RNA-Seq  Click here for additional data file
Genes (67): ADORA1, APBA2, ATP12A, BTNL9, CACNB4, CCDC180, CCL20, CLMN, CSKMT, CYP1A1, DCT, DDC, DHRS9, EBF1, EDA2R, EFHB, EPHA3, FABP4, FABP7, FKBP5, FOXO3, FZD2, GALNT15, GPR143, GPX1, HAL, HIVEP3, HSBP1L1, IRF4, KCNB2, KERA, KIAA2012, LAMA1, LGI2, MC1R, MLANA, MYO7B, NMU, NOX5, OCA2, PAX3, PDK4, PLEK, PLEKHS1, PLP1, PLXNC1, PMEL, PRKG2, RBM8A, ROS1, SDR42E2, SELENOW, SLC2A5, SLC38A5, SLC45A2, SLC4A5, SNAP91, SRRM4, TMEM231, TRIM66, TRPM1, TSPAN10, TYR, TYRP1, UPK1B, ZBTB16, ZNF165
